Gene lists read by software from the paper's tables and supplementary files (Rummagene). Names were converted to human gene symbols, whatever the organism studied; row order is not kept.

Genes (597): TSPAN4, PDCD6, DENND6A, SLC27A3, KLHL3, ATOH8, MON1B, OGN, PDCD6IP, CEP135, PAPSS1, ARSD, SERINC5, QSER1, BEX3, ANTXR2, LYST, EFHD1, GSTCD, ZC3HAV1, NTN1, SRGAP2, SLC18A2, PLEKHA2, GFRA1, SHFL, PLEKHA7, LPCAT2, MPZL1, CAMKK2, APOL6, SLC25A43, CEP162, TMEM9, MTX1, SLC37A3, PROS1, TCTN1, NBPF3, PPP1R35, CCND1, ABI3, ARMCX2, DCLK2, SUMF1, SEC63, GNB5, MSMO1, PPM1M, C1orf159, YEATS2, ITGBL1, SMC4, AKAP11, FST, DBF4B, MGP, F3, FRMD4B, PRC1, FAM117A, SGMS1, ZNF786, PPCDC, VIRMA, NIPSNAP1, DMXL2, CTSO, ALG8, TTC8, ENTPD1, TMX3, HDAC10, PPL, GLT8D2, GSTM5, GLRB, SPIN1, ADH1C, DPY19L3, CPE, TGIF2, RERG, STS, GLOD4, CDCA4, SWAP70, TUB, LRRC37A2, OGG1, LPIN3, CHST7, PRMT2, RAP2B, RAI2, CACNB3, NRM, NR1H3, APOE, CLN5, DOCK8, COL8A1, F10, PRKD2, GNG2, CTSC, PCDHB16, GAS2L1, ANKS3, ITGB1BP1, TMOD2, ZAP70, CARHSP1, MRC1, ARL16, NXPH3, ALDH1L2, KIFC2, MEOX2, RARG, STXBP1, MAP3K12, HNMT, FAH, FBXO17, MITD1, KCTD13, MTCL2, CCNDBP1, LRP11, C5orf63, FBXO4, LHX6, PGRMC1, CXCL12, CDK10, LRIG3, PTPRN2, CEP120, TMEM35B, DLG1, SHROOM1, RAB33B, PGGHG, HVCN1, HEG1, LAMA3, DHFR2, EPHX1, IGF1, PLSCR4, MEAK7, L3MBTL3, ELP1, ACAT2, CORO1B, ITM2B, ADAMTS10, CPAP, PTPN13, TMEM68, TNFRSF14, ZNF559, NSMF, ANKRA2, AMMECR1, LHFPL6, PLCD1, RUSC1, LAPTM4A, APP, NAGLU, RUNX1T1, ACCS, OSR2, CNPY4, SLC25A1, AP1S1, CDC14B, PPARG, VANGL1, CASP8, ITPR1, STX6, MSTO1, CROCC, APAF1, DAPK1, VPS33B, TNFSF12, MANSC1, TMEM100, WDFY2, TPST1, LTB4R, ECM2, FMR1, MTARC1, DSTN, KIAA0753, LOC728743, ASPN, EFS, UVSSA, SEPTIN8, IFT122, FN3KRP, SUPT16H, TTC12, FBXO33, GNB1, PSEN1, CAB39L, DDR2, SNTB2, CREBL2, ITIH5, RAB29, SGCE, TUFT1, KNTC1, BBS1, SEPTIN6, ID2, FAR2, BCAM, DGUOK, SCNN1D, PTEN, ELMOD3, TTC13, FANCG, CCDC88A, HIP1, UNC13D, CBR3, SSR1, BMP4, CFI, STK4, CNRIP1, SH3KBP1, CCDC88B, ZNF737, RBPJ, TSPAN6, AP3S1, MYH11, DCBLD2, SYTL4, FMOD, MAML1, GUSB, SPTLC1, TRIM35, SYNJ1, NFIB, GLT8D1, MRNIP, PDGFD, GNS, RSU1, VIT, NAAA, ARPC1A, MCM9, SIRT7, TULP3, TADA2A, IRF3, AGTR1, BAIAP2, SUMF2, SLC39A11, STT3A, WIPF2, FKBP2, PDE1A, WIPF1, NRP2, RP2, CCND2, NOVA1, EVC, C1QTNF1, FANCF, SLC17A7, CYB5A, RFXAP, ZCCHC7, ADAM19, ACER3, CD9, PPP1R21, LFNG, ADGRA2, DYNC2H1, ANXA4, BCAP31, SORBS3, ZNF467, PGR, BBOF1, TMEM243, ADCY7, CAPN5, ADPGK, SFXN3, SSBP2, ADGRL2, ANKHD1, FYN, LZTFL1, MDK, TMEM179B, PLEKHH2, RNF180, RECK, ZNF621, MST1, NCAPD3, SNX33, PPT1, CERS4, TM9SF2, UBTD2, FAM13A, CPAMD8, PECR, PRDM5, ODF2L, RNF135, SNCG, PRDM11, FGF2, SLC39A9, TMEM98, PLXDC1, MIS18BP1, EVI5, ARB2A, DBNL, SH3BGRL, HAUS7, PTPRA, RASA1, MAML3, PLCB3, PAPSS2, FZD4, MATCAP1, PGRMC2, PCDHB4, PKD2, CDC25B, BNC2, SH3BP2, DLL1, ALMS1, LASP1, RNASE4, MLPH, DNAJC10, LDLRAD3, VHL, GNB4, PRXL2A, TCEAL9, RILPL2, TCF7L2, SESTD1, PRMT2IP, GPER1, IMPDH1, ZDHHC11B, PTPN18, EEF1A1, NUP50, HSD17B11, SH3BGRL2, BCORL1, LEPROT, TNS2, MYLK, IL16, PUM2, ANKRD29, ARRB1, ENPP2, CD34, ORAI3, NAV3, BNIP3L, VAV2, CCNG2, BEX4, LRRC37A3, SYNGAP1, STK39, MANBAL, MARCKS, DENND4C, CCDC57, ADCY5, TPGS2, SLC9A9, UNC45A, MMP28, TIMP4, ABHD14B, CAMK1, TENT5A, TSPAN12, HPS5, FBXL7, POFUT2, TCIRG1, GLA, GLI2, ATP6AP2, TSHZ2, PLXDC2, LRRC37A, CORO2B, CILP, SLC8B1, PGAP1, MPV17, DOCK7, SALL2, FCHSD2, RHOBTB3, SLC66A3, TASOR, IFT52, ARHGAP42, SLC16A2, ECRG4, CSNK1G1, SETD4, TCP11L1, SLC35B4, EDEM2, MBOAT1, INPP5E, EBF1, ALG13, ZNF521, PJA1, EXO5, PDK3, CDON, CSNK1G3, MANBA, DOCK1, FREM1, BRCA1, AVL9, ZNF395, CSRP2, PTPRS, KLHL36, DPT, TOR2A, PARP8, ZNF385A, PTGS1, TP53I3, CAPN6, PIAS3, KCNAB1, SMIM3, PCSK5, SLFN5, SOWAHC, NPR1, PRPSAP2, CHD3, LRRC57, TRIQK, PTPRK, CKAP2, HEMK1, PID1, TRAM1, PCDH19, NET1, EGFR, RAB34, TBC1D2, PSMD5, CDK5RAP3, RBPMS2, FBXO7, SLCO3A1, CIMAP1B, ZNF436, CFD, TERF1, MAGEH1, MAP1B, TRERF1, LTBP1, CXCL14, NPDC1, TCTN3, PLEKHG5, CNOT8, MYO7A, VEGFC, LRR1, DKK3, TBC1D12, NLRP1, HFE, ELMO1, TCTA, DLG3, FOCAD, PABIR2, BOC, MYZAP, ABCA8, PTPN9, SMIM15, MR1, MAGOHB, WDR90, FBLN5, SLC22A17, ADD3, RGL1, IFT43, ARHGAP33, EEIG2, SLC5A3, PLEKHA5, KLF4, TMEM216, RAB8A, MYL9, LCA5, NUP107, AFAP1L2, GOPC, SLC24A1, HACD3, ADAM33, HSD11B1, CFAP36, FOXC1, TAMM41, IGFBP3, TGOLN2, ADIRF, SMCHD1, ITPR2, PLAT, CPT1A, PLD2, ZNF611, PPIH, DZIP1, ELAPOR2, GALNT15, CDH6, RBP7, CREBRF, TC2N, TRIP6, BBS7, MYH10, BLOC1S3, HRCT1, ZFP37, DAZAP2, HSPG2, ATP2A3, CPQ, APCDD1, ZFYVE21, MANEA, ZBTB8A, HEATR5B, SNX14, TRADD, XXYLT1, OLFML2B, SMOC2, B3GLCT, OAF, ADCY3, CALCRL, CNTNAP1, COL21A1, IRAK4, TRIL
Column: aging-12-102653-s004..xlsx-M10-HGNC_gene_symbol
Caption: muscle (Figure 1). Lists of all genes comprising each module can be viewed in **Supplementary Table 1**

Genes (597): PLEKHH2, SGMS1, NSMF, ELAPOR2, DSTN, MANBA, BLOC1S3, TNS2, PCDHB16, ZNF436, HEG1, CSNK1G3, AGTR1, FANCF, ZDHHC11B, ZBTB8A, MGP, PPIH, PSEN1, NFIB, ANKRD29, CALCRL, VANGL1, SLC17A7, ABCA8, HRCT1, MSTO1, CERS4, CNTNAP1, CHST7, SNTB2, MSMO1, MYZAP, CARHSP1, EFS, ZNF621, CROCC, CORO1B, CIMAP1B, SMCHD1, TCEAL9, ELP1, ZNF611, ORAI3, LAMA3, F3, NIPSNAP1, FST, SYNJ1, ANXA4, MAP3K12, UNC13D, MYO7A, PTPRK, KNTC1, SUMF2, L3MBTL3, TP53I3, POFUT2, HNMT, ADAMTS10, LFNG, TMEM35B, CAB39L, PCDHB4, NRM, PAPSS1, NOVA1, DDR2, PRDM5, PABIR2, TPST1, SLCO3A1, SLC25A43, CPE, MCM9, ARRB1, IRAK4, FRMD4B, GLT8D1, PTPRS, SSR1, SORBS3, PECR, MTX1, PDCD6IP, HDAC10, STX6, PLCD1, DLL1, GALNT15, TRIM35, SEPTIN8, ARL16, CDCA4, FANCG, MR1, VAV2, TUB, CTSC, DBNL, BEX4, TTC8, CAMK1, TCF7L2, BNIP3L, ADAM33, CCND2, EVI5, FOXC1, PLEKHA2, PTPRN2, NUP107, UNC45A, PARP8, PID1, LEPROT, IL16, LTB4R, BCAM, LCA5, PDCD6, LRIG3, GNB5, GAS2L1, PPARG, ATP2A3, RNF180, HIP1, WDR90, CACNB3, ATOH8, IGFBP3, DGUOK, SPTLC1, EXO5, FZD4, FGF2, TRADD, FBXO4, SLC16A2, ALMS1, BAIAP2, CORO2B, PGAP1, LTBP1, CBR3, KLF4, INPP5E, SESTD1, GFRA1, SNCG, MPV17, MLPH, MEAK7, TSHZ2, PTPRA, CCNDBP1, ECM2, SLC24A1, APCDD1, BMP4, DOCK8, DAPK1, PDK3, MAML1, ALG13, PLEKHG5, HPS5, PCSK5, CCND1, RBPMS2, APAF1, MRC1, GLRB, ADGRA2, LDLRAD3, ECRG4, PSMD5, LPIN3, CLN5, AKAP11, ATP6AP2, EEF1A1, ITPR1, ZNF521, SMIM3, SSBP2, ACAT2, EBF1, SNX33, EGFR, TENT5A, TGOLN2, TSPAN6, PGR, MDK, WIPF2, PGGHG, PUM2, HACD3, PLCB3, IFT52, NRP2, FN3KRP, TNFSF12, TMEM98, TASOR, ZNF467, PRPSAP2, HSD11B1, TMEM68, ANKS3, F10, YEATS2, CDC14B, RAP2B, CEP162, MEOX2, TCTN1, LRRC37A3, KCTD13, RGL1, ABHD14B, SLC18A2, QSER1, TNFRSF14, IFT43, RBP7, TC2N, DPT, PPM1M, SEC63, FREM1, BCORL1, ANKHD1, CCNG2, SNX14, CNOT8, TSPAN4, PGRMC1, CXCL14, ARB2A, BBS1, TTC13, DBF4B, CSRP2, RSU1, ASPN, NAGLU, APP, ADD3, RUNX1T1, ARHGAP33, ADCY7, ADPGK, TRIL, ADAM19, CNRIP1, PIAS3, HVCN1, RECK, ITIH5, TCP11L1, DOCK7, MBOAT1, TCIRG1, DYNC2H1, RHOBTB3, NCAPD3, FBXO33, DPY19L3, RBPJ, CRYBG1, SUMF1, LPCAT2, ZNF559, RAI2, PRMT2, CD9, MST1, OGN, HEMK1, MTARC1, KLHL36, MPZL1, SH3BGRL, SMOC2, CPAP, ODF2L, PRXL2A, BEX3, ITM2B, MRNIP, CDON, CD34, SLC5A3, COL8A1, PAPSS2, ZCCHC7, STK4, CPAMD8, SUPT16H, ALG8, PLEKHA7, SPIN1, TCTN3, RAB8A, TMOD2, VPS33B, LRRC37A2, TTC12, MARCKS, UVSSA, MTCL2, ITGBL1, SYTL4, C5orf63, ACER3, TMEM100, MAGOHB, CEP120, LZTFL1, OLFML2B, GSTM5, TMX3, ZNF395, LYST, FBXO17, SLC25A1, RASA1, PLAT, PPL, ITPR2, IFT122, MANBAL, RNF135, TRIQK, CTSO, CCDC88B, HSPG2, CPT1A, PGRMC2, MON1B, CILP, WIPF1, SOWAHC, MYH11, ABI3, PTPN18, TAMM41, NPR1, EVC, CCDC57, OSR2, RP2, MAP1B, VHL, NXPH3, FKBP2, PTPN13, COL21A1, LHX6, CFAP36, ACCS, PRMT2IP, TULP3, FAM117A, ZNF737, PKD2, ZNF385A, PTGS1, VIT, SLC66A3, MAGEH1, SIRT7, TMEM216, ARPC1A, SGCE, GNB4, DLG3, GOPC, SLC8B1, NPDC1, KLHL3, FOCAD, CFI, BNC2, BRCA1, ANTXR2, RFXAP, PLXDC1, KIFC2, MANSC1, SRGAP2, GLI2, DHFR2, STS, NAAA, NET1, ADIRF, TBC1D12, CPQ, RARG, SMC4, HEATR5B, SHFL, NR1H3, PPCDC, TIMP4, PJA1, LRR1, DLG1, SERINC5, CYB5A, RERG, MAML3, SWAP70, IMPDH1, AMMECR1, TGIF2, CFD, NBPF3, NAV3, PLEKHA5, FBLN5, RAB33B, C1QTNF1, ARSD, LRRC37A, FBXL7, ALDH1L2, PLXDC2, B3GLCT, GNG2, AP3S1, SFXN3, CXCL12, ENPP2, EFHD1, PLSCR4, GSTCD, BBOF1, CNPY4, AVL9, GNS, MYLK, ARMCX2, ITGB1BP1, CASP8, PRC1, TRERF1, TCTA, DCLK2, FAH, GUSB, AP1S1, CEP135, ZFYVE21, MYL9, TMEM243, TMEM179B, VIRMA, PPP1R35, ADGRL2, TUFT1, CAPN5, LAPTM4A, MANEA, SLC37A3, ELMO1, FAM13A, TBC1D2, WDFY2, STK39, FBXO7, CAPN6, CREBRF, CAMKK2, SHROOM1, TOR2A, SETD4, PPT1, DNAJC10, ARHGAP42, PDGFD, APOE, KCNAB1, IRF3, SALL2, DZIP1, SLC35B4, CSNK1G1, VEGFC, FMOD, EEIG2, TPGS2, TERF1, OGG1, LASP1, SEPTIN6, FAR2, C1orf159, CCDC88A, FCHSD2, PLD2, ADCY3, DENND6A, TMEM9, NLRP1, FYN, ID2, DMXL2, GLT8D2, NUP50, ADH1C, CDK5RAP3, SLFN5, RNASE4, ZFP37, PRDM11, NTN1, TADA2A, GLOD4, DKK3, SLC22A17, PTEN, SMIM15, STXBP1, SLC39A9, LRRC57, TRAM1, SLC39A11, DCBLD2, BOC, PPP1R21, MATCAP1, GLA, EPHX1, ZAP70, HSD17B11, SH3BGRL2, SH3BP2, OAF, LHFPL6, ELMOD3, GNB1, ENTPD1, PTPN9, IGF1, DAZAP2, DENND4C, HFE, GPER1, PCDH19, TM9SF2, APOL6, SLC27A3, CHD3, MMP28, EDEM2, BBS7, UBTD2, FMR1, CKAP2, ADCY5, ANKRA2, CREBL2, PRKD2, MITD1, CDC25B, CDK10, SLC9A9, XXYLT1, CDH6, MYH10, SYNGAP1, KIAA0753, MIS18BP1, RAB29, HAUS7, SCNN1D, PDE1A, BCAP31, TRIP6, ZNF786, RUSC1, LRP11, STT3A, AFAP1L2, RAB34, DOCK1, RILPL2, TSPAN12, SH3KBP1, PROS1, ZC3HAV1
Column: aging-12-102653-s004..xlsx-M10-Corresponding_approved_gene_symbol; aging-12-102653-s004..xlsx-M10-Associated_HGNC_ID; aging-12-102653-s004..xlsx-M10-Associated_Ensembl_ID
Caption: muscle (Figure 1). Lists of all genes comprising each module can be viewed in **Supplementary Table 1**

Genes (74): SDC2, UST, DPP4, TGFBR3, AXL, CTDSPL, CCN5, MYOC, ISLR, PDGFRL, SCARA5, PROCR, CLEC3B, DDAH2, PDGFRA, MEIOC, TIMP2, VAT1, RAB3IL1, SORBS2, GAS1, CFH, YAP1, IL17RD, CYFIP2, B4GALT4, PLAC9, CLSTN2, DCN, SLIT2, FGF7, FBLN1, FAM107B, ZNF398, OLFML1, LTBP4, SCRN1, LYRM4, NEGR1, SMAD9, PI16, HTRA3, ITGA11, LAMA2, PRELP, CYBRD1, CDK18, NDN, CHRDL1, ROBO1, PTGIS, DSE, AMOTL2, MFAP4, SVEP1, GPNMB, FUT8, FBLN2, ACKR3, LTBP2, ANTXR1, FIBIN, PCDHGB7, PIM2, PODN, CTSK, GSN, IGFBP6, LPAR1, LEPR, SERPING1, PCOLCE2, GDF10, MAMDC2
Column: aging-12-102653-s004..xlsx-M11-HGNC_gene_symbol; aging-12-102653-s004..xlsx-M11-Corresponding_approved_gene_symbol
Caption: muscle (Figure 1). Lists of all genes comprising each module can be viewed in **Supplementary Table 1**

Genes (75): ACKR3, SMAD9, DCN, PDGFRL, LTBP4, CYBRD1, ANTXR1, IL17RD, DDAH2, IGFBP6, PROCR, LTBP2, CLEC3B, PODN, RAB3IL1, YAP1, CYFIP2, FBLN1, ROBO1, ISLR, NEGR1, LAMA2, SERPING1, CHRDL1, CFH, GDF10, SCRN1, MEIOC, GPNMB, FBLN2, MAMDC2, ZNF398, UST, PI16, LYRM4, PRELP, SVEP1, CTSK, NDN, FGF7, PLAC9, FIBIN, FUT8, VAT1, LEPR, LPAR1, CLSTN2, GSN, DPP4, AMOTL2, FAM107B, SDC2, AXL, SLIT2, MFAP4, CCN5, PTGIS, PCDHGB7, OLFML1, PDGFRA, SCARA5, GAS1, MYOC, DSE, CTDSPL, CCN3, B4GALT4, SORBS2, PCOLCE2, TGFBR3, PIM2, CDK18, TIMP2, ITGA11, HTRA3
Column: aging-12-102653-s004..xlsx-M11-Associated_HGNC_ID; aging-12-102653-s004..xlsx-M11-Associated_Ensembl_ID
Caption: muscle (Figure 1). Lists of all genes comprising each module can be viewed in **Supplementary Table 1**

Genes (71): LAMC1, ITGA5, CYP1B1, FBLIM1, CD44, ALDH1A3, ENO1, RCN1, ARHGAP1, HEXB, TLCD3A, DEGS1, PNP, CAPN2, TUBA1C, MANF, CHSY1, FKBP1A, FGFR1, MSX1, VASN, CCDC71L, TNC, NRXN2, EDARADD, PPP1R18, CCN2, VCAM1, THBS1, TMEM214, ATP1B3, SH3GL1, ICAM1, FSTL3, SEMA6B, CHST2, PLEKHG2, GPX3, SERPINH1, GRAMD2B, CTTN, HSP90B1, TMEM43, METRNL, GLIS2, YWHAB, UGDH, ACTR3, FADS3, GFPT2, ANXA2, ORAI2, MGAT2, CREB5, TUBA1B, PLAU, CEP170B, ATP1A1, CNOT12, UPP1, SLC2A3, VASP, SMURF2, NUMBL, A4GALT, MSN, ZFP36L1, TMEM263, OSMR, PITPNB, CSF1
Column: aging-12-102653-s004..xlsx-M12-HGNC_gene_symbol; aging-12-102653-s004..xlsx-M12-Corresponding_approved_gene_symbol; aging-12-102653-s004..xlsx-M12-Associated_HGNC_ID; aging-12-102653-s004..xlsx-M12-Associated_Ensembl_ID
Caption: muscle (Figure 1). Lists of all genes comprising each module can be viewed in **Supplementary Table 1**

Genes (106): ALDOA, RXRG, PPP1R3A, EIF4EBP2, CD38, HELQ, RRAGA, WWP1, ASB15, TNNC2, APIP, MSS51, TMEM70, MYOZ1, TNKS2, SIMC1, TMED4, CLCN1, TNNT3, MYLK4, NUBPL, ADSL, GADL1, CIMAP1D, GSTM1, ARMC8, RTN4, ZNF438, PGK1, RPAP2, PGM2L1, CAPN7, TRAPPC6B, XTBD1, CUTC, PGAM2, RASSF3, DHRS12, GGT7, SCUBE2, TMOD4, USP53, ENO2, AK9, THNSL2, GPD2, UCHL5, ANKRD46, RORA, MYF5, NDFIP2, FAM199X, GPN3, CLNS1A, LDHA, AGMAT, TPI1, TTC1, MYL1, HEXIM2, FBXL4, IRX3, ASPH, NRIP1, MYL11, ENO3, AGL, DTNA, QDPR, CYP27A1, PSTPIP2, TNNI2, DHRS7C, SERINC1, AKTIP, NEDD1, CCNG1, ART3, OIP5, SHOC2, TPM1, SAR1B, CIMIP2B, TMEM182, SAMM50, LSMEM1, PFKFB1, NEK7, BPGM, DEPTOR, MT1X, LRRC3B, TTC21B, UHMK1, SIRAL1, GSTM2, RCHY1, PHAX, GOLPH3, B4GALT6, GAPDH, SERPINE2, DDIT4L, CASD1, FBP2, PLCD4
Column: aging-12-102653-s004..xlsx-M13-HGNC_gene_symbol; aging-12-102653-s004..xlsx-M13-Corresponding_approved_gene_symbol; aging-12-102653-s004..xlsx-M13-Associated_HGNC_ID; aging-12-102653-s004..xlsx-M13-Associated_Ensembl_ID
Caption: muscle (Figure 1). Lists of all genes comprising each module can be viewed in **Supplementary Table 1**

Genes (56): RAB6A, PIP4K2B, DPP8, TSG101, SMU1, MTREX, DDX10, FILIP1L, MYBPC1, FBXO40, IREB2, ANKRD40, FBXL5, KLHL8, ANO5, OXSR1, FBXW11, VKORC1L1, IPO11, HIF1AN, TRIB1, ITFG1, TBX15, TCEANC2, KIF13A, DCTN4, FIG4, CRNKL1, RAD21, RAB2A, RRM1, HIRIP3, GTF2H5, CUL2, TRMT6, RABGAP1, PALS1, SATB1, PRKAR2A, SDCCAG8, SHPRH, XPO1, ZYG11B, AP1G1, GORASP2, STAU1, HERC3, JUN, GTF2H3, RAF1, TUT4, RTF1, POLR2B, UBE2G1, SLC25A25, MSI2
Column: aging-12-102653-s004..xlsx-M14-HGNC_gene_symbol; aging-12-102653-s004..xlsx-M14-Corresponding_approved_gene_symbol; aging-12-102653-s004..xlsx-M14-Associated_HGNC_ID; aging-12-102653-s004..xlsx-M14-Associated_Ensembl_ID
Caption: muscle (Figure 1). Lists of all genes comprising each module can be viewed in **Supplementary Table 1**

Genes (143): RAB30, ARHGAP19, SLC6A1, ACVR2A, CMTR2, ZSCAN26, PIGC, ARSK, ORC5, ARID4A, PPP4R3B, ZNF616, DCP2, ELMOD2, MTERF1, FOXN2, PRKACB, CCDC77, SNX30, CRACDL, MBLAC2, REV3L, GPRASP3, ZKSCAN3, ZNF420, SCYL3, TCEANC, LRRC66, VMA22, SELENOP, CDC40, ZNF253, MEIS1, SASS6, CUL4B, TIAL1, FASTKD3, BAG4, SLC33A1, SPATA7, ZNF623, ZNF133, ING4, SLC46A3, ATP1B2, SMIM7, SAMTOR, TXNDC16, ANKMY1, TRUB1, PSIP1, ZNF43, ZNF626, TRIM45, PIGV, ZFP2, EAPP, FAM117B, TMUB2, RMI1, SMC2, ZNF585A, ZNF292, METTL14, TMPO, BOLA1, MUTYH, MBTD1, UTP14C, KLHL28, ABHD6, SKP2, ZMYND8, SLC30A6, ZNF519, MTF2, DEPDC7, MGME1, ABHD10, CPNE3, ZBTB41, PEX11B, ZNF569, LYSMD4, SMIM14, ZNF429, CCDC186, ZNF34, ZNF75D, ERI2, ALG6, TET2, PIKFYVE, ZNF184, PEX1, FPGT, C2CD3, ZMYM6, ATG4C, RNF170, RSF1, ERCC4, KRIT1, APPL2, GRPEL2, PMS2, PLXNC1, CCDC112, KBTBD3, INTS14, IGIP, CYB5D1, ORC2, EDA, MASTL, SLC2A11, CCDC28A, C5orf15, CC2D2A, HAUS3, PDIK1L, ZNF619, TRPS1, ZNF618, WNT5A, SC5D, FGD4, AASDH, ZBTB6, MRTFB, DORIP1, VRK1, SOX13, CIRSR, HAUS6, UBE4A, TBK1, TSHZ1, MIGA1, FAM131B, ZNF91, CBX5, ZNF766
Column: aging-12-102653-s004..xlsx-M15-HGNC_gene_symbol; aging-12-102653-s004..xlsx-M15-Corresponding_approved_gene_symbol; aging-12-102653-s004..xlsx-M15-Associated_HGNC_ID; aging-12-102653-s004..xlsx-M15-Associated_Ensembl_ID
Caption: muscle (Figure 1). Lists of all genes comprising each module can be viewed in **Supplementary Table 1**

Genes (29): ITCH, MDM2, TMF1, MYO9A, WDFY3, MED13L, TAOK1, NUP98, ATXN1, ARFGEF2, PRRC2C, JMY, TBL1X, AHNAK, PBRM1, ERC1, WDR44, FAM222A, PTPN14, DENND4A, HOOK3, PPME1, TPP2, GAPVD1, NF1, KAT6A, ZNF532, MYCBP2, UTP20
Column: aging-12-102653-s004..xlsx-M16-HGNC_gene_symbol; aging-12-102653-s004..xlsx-M16-Corresponding_approved_gene_symbol; aging-12-102653-s004..xlsx-M16-Associated_HGNC_ID; aging-12-102653-s004..xlsx-M16-Associated_Ensembl_ID
Caption: muscle (Figure 1). Lists of all genes comprising each module can be viewed in **Supplementary Table 1**

Genes (156): WDR26, HNRNPR, MYO18A, HIVEP2, RRP1, LMTK2, ILF2, NFKB1, GTPBP1, HIPK2, UBL3, CLEC16A, CCNK, SFMBT1, HMGA1, RTL6, PTPN21, POLR2A, EGLN1, WDR82, TICAM1, RMND5A, CTPS1, MAP3K20, URB1, ZBED4, SLC20A2, TMEM63B, PLIN2, NKX3-1, KIF5B, LETM1, TOR1AIP1, RAB11FIP5, GNL2, ELP2, EEPD1, MAPKAPK2, RUSC2, SF1, FLII, SLAIN2, DDX24, ABTB2, CUL1, MAST2, NFX1, CKAP5, GTF3C1, NRAP, RRP1B, CCSER2, QKI, UBALD1, NOM1, MKNK2, NOLC1, LMOD2, ECPAS, IWS1, CDV3, AXIN1, WHAMM, NATD1, CEP68, PRPF19, ANKRD23, MPRIP, FAM168B, AMOTL1, GSPT1, MYO18B, SORBS1, PAK2, BCL7B, MAP1LC3B, TSR1, EIF3A, GSK3B, HSP90AB1, PPM1B, REXO1, BPNT2, MAP1LC3B2, EIF3B, FILIP1, LARP1B, CHMP4B, RAD23B, OTUD7B, ZC3H3, DDX27, PSME4, INO80, STRN4, TP53INP2, SPPL2A, GPBP1L1, NOP14, UBE2QL1, MAFA, PES1, WBP2, CCDC86, ZNF584, NUP188, GMEB2, IPO5, EIF4G3, MAP2K1, DPH6, ZNF579, USP7, NAT10, PKNOX1, SIK3, LRRC41, BCOR, HOMER2, POLR3D, MYPN, UBAP2L, KIF1B, BRD4, C1orf198, AMOT, DST, CAND2, UBR1, SYNPO2, SETSIP, ZNF385B, HIPK3, RSL1D1, ARIH1, KPNB1, NUCLEOLIN, EIF5B, MCMBP, SAMD4B, HSPA4, RNF144B, CNKSR1, UBE2A, SCN3B, YWHAG, PRMT5, GOLGA4, PPP6C, BCL2L11, YTHDF1, FARSA, PDLIM5, POLR1A, PSPC1, SLC6A8
Column: aging-12-102653-s004..xlsx-M17-HGNC_gene_symbol; aging-12-102653-s004..xlsx-M17-Corresponding_approved_gene_symbol; aging-12-102653-s004..xlsx-M17-Associated_HGNC_ID; aging-12-102653-s004..xlsx-M17-Associated_Ensembl_ID
Caption: muscle (Figure 1). Lists of all genes comprising each module can be viewed in **Supplementary Table 1**

Genes (128): SKIL, ADGRA3, CCDC51, ABHD16A, CLCN3, FOXO3B, TSC22D3, FOXO3, KLC4, TMEM186, RGMB, SPOP, GREB1, ZNF25, CDNF, PARG, SESN1, MPP7, NFATC3, NR3C2, AMER1, KLF9, PLCL2, HERPUD1, ZFAND4, RBM41, KLF13, NFIA, SOS1, CHRNA10, LGR4, TENT5C, SLC45A3, CPOX, RBL1, STARD7, CLK3, ASTN2, TFDP2, ART1, FAM227B, SUOX, BEND5, TEF, SENP8, MAPK14, KCNS3, UBALD2, NOL3, MTMR3, ERMP1, SEC61A2, LCA5L, HLF, ADIPOR2, GADD45G, ASB4, SYNE2, MAP3K5, PER3, PRKCE, NFKBIA, KLHL33, LBX1, IKZF2, PER1, TMEM164, LGALSL, SBK1, BCL7A, FAM220A, SGCG, SLC38A3, SGPL1, ENOPH1, ANGPT1, C16orf86, SMARCAL1, PALD1, NR1D2, ACBD5, SLC29A2, TESK2, RHOB, AP3M2, KY, GNAL, NDRG3, DBP, SERTAD3, CCDC127, TRIM7, ING2, CTAGE1, PRRG1, EPDR1, NUDT19, DUSP7, TMEM131, AR, VSIG10, MIA2, CIART, BLTP1, SLC35E3, APPL1, APBA1, JDP2, MTUS1, PITX3, RNF8, KBTBD13, PXMP4, DTNBP1, HOXC9, KBTBD2, CDCA7L, PRIMPOL, CEBPB, PTGR3, FDFT1, AGGF1, ZBTB38, MRM2, SNX27, PRKCQ, DENND1B, ZNF341
Column: aging-12-102653-s004..xlsx-M18-HGNC_gene_symbol; aging-12-102653-s004..xlsx-M18-Corresponding_approved_gene_symbol; aging-12-102653-s004..xlsx-M18-Associated_Ensembl_ID
Caption: muscle (Figure 1). Lists of all genes comprising each module can be viewed in **Supplementary Table 1**

Genes (127): TMEM131, PER1, TFDP2, SLC38A3, IKZF2, CPOX, CDNF, C16orf86, KBTBD2, MTMR3, AR, LBX1, ADIPOR2, GNAL, KCNS3, ZBTB38, MPP7, SLC35E3, SBK1, SLC45A3, SOS1, ANGPT1, ZNF25, STARD7, EPDR1, BLTP1, TESK2, PRIMPOL, PER3, NOL3, HLF, RBM41, DTNBP1, HOXC9, TMEM164, NR3C2, TENT5C, NUDT19, DUSP7, TMEM186, GREB1, GADD45G, PRKCE, AGGF1, FAM220A, ERMP1, ABHD16A, NR1D2, ADGRA3, SERTAD3, KY, CEBPB, NFATC3, KLF9, NDRG3, PARG, SKIL, CHRNA10, TRIM7, FOXO3B, DBP, SMARCAL1, BEND5, CLCN3, CLK3, MAPK14, LCA5L, FDFT1, APBA1, MAP3K5, SYNE2, AMER1, ASTN2, RHOB, SEC61A2, PALD1, CDCA7L, SGPL1, ZNF341, CCDC51, TSC22D3, CTAGE1, KLC4, JDP2, HERPUD1, ASB4, RGMB, SUOX, PLCL2, ING2, CIART, SLC29A2, TEF, FOXO3, APPL1, LGALSL, DENND1B, AP3M2, KBTBD13, CCDC127, PXMP4, SENP8, SPOP, ART1, ZFAND4, PITX3, ENOPH1, NFIA, VSIG10, PRKCQ, RNF8, SNX27, SGCG, KLHL33, MTUS1, PTGR3, ACBD5, MRM2, LGR4, KLF13, PRRG1, NFKBIA, UBALD2, SESN1, FAM227B, BCL7A, RBL1
Column: aging-12-102653-s004..xlsx-M18-Associated_HGNC_ID
Caption: muscle (Figure 1). Lists of all genes comprising each module can be viewed in **Supplementary Table 1**

Genes (289): NPR2, RPAP1, GZF1, FLYWCH2, SAP30L, FAAH, TRIM11, PHF3, TAF4, STRIP1, CTNS, ERG28, RANBP3, MSRB1, MSL1, ZNF425, KDM8, POLA1, PRPF40B, AKAP9, ZFYVE1, SSBP3, TOR1A, SFT2D3, FOXP4, GCC1, UBTF, CENPO, TSNARE1, TFAP4, TOGARAM1, CTCF, RNF4, TIRAP, PAF1, CEP350, ATF7, SLC35B2, NAGPA, NOXA1, FGD6, PIAS4, TTYH2, HOXC8, HPS6, CPSF3, NCSTN, C14orf93, TFIP11, AKAP8, RAB11FIP1, ZNF772, FUCA1, ZSCAN18, TNRC18, DGCR2, MAMSTR, RNPEP, MADD, SRBD1, ZNF318, CNP, ANXA9, WDR24, ZMYM4, THAP3, PPIL2, BRF2, RNF169, COQ8B, SNX21, THAP10, VAMP2, PHLDB3, DLG4, ZNF775, JAG2, HOMEZ, BRF1, NAV2, TSLIG3C, FBRS, CAVIN4, RNASEH2A, RFXANK, POLR3A, PAX6, NINJ1, DEPDC5, FHIP1B, XKR8, LIMD1, YPEL3, ZNF554, USP30, NRDE2, ZNF687, FRAT1, CCDC71, FBXO38, ARHGEF10L, EIF1AD, CXXC5, MIDEAS, DHDDS, NSF, LIN37, ZNF445, ZCWPW1, YPEL2, WLS, GALT, TIMM29, NUP210, CCS, ZNF668, DCAF15, MAU2, TRMT2A, MPPED2, STARD3, COASY, ERCC6, TRIM68, TMEM86A, TSC22D4, TTI2, IRS1, MRPL49, RNF25, STON2, TRIM32, PCIF1, FZR1, ARHGEF18, DEDD2, MINDY1, BRAP, RUNDC1, BRD3, PGAP2, KCTD11, KIF3A, ASXL2, HSD17B1, KDM2B, UPF2, SEMA6C, PHF14, TMEM121B, METTL13, PGAP3, KLHL38, DNMT3A, ZBTB24, CCDC97, DCP1B, TMEM127, GLE1, SPECC1L, RPA2, AGO1, SIX4, CANT1, PELI3, INCENP, AXIN2, KLHL12, NIT1, RASA3, ASB6, POLA2, NAIF1, SLC25A34, ZBTB3, SPATA2, PIP4K2C, RPRD2, LEMD2, QRICH1, SLC26A6, ZNF704, ENTREP1, ARHGAP28, TBC1D24, SDHAF1, REST, MCRS1, FOXJ2, DCAF7, EN1, OSBP, ARK2C, PITX2, TAF8, MLXIPL, MED29, MOCS3, CHPT1, ABHD8, MKRN1, HOXA7, DPH1, ASB10, SLC29A1, KLHL22, GPR108, MACROH2A2, EIF4EBP3, RAB40C, DYRK2, TPRA1, ATMIN, CIROZ, TAB1, C1orf56, COMMD4, ELMO2, ACP2, UBN1, PSKH1, ARX, ZNF71, BORCS6, SNX11, TAOK2, USF3, HOXA4, MEGF8, TNK2, GPATCH1, PARP10, PDE11A, PIP5K1B, WDR53, GPRC5C, ACOX1, RHBDD1, ZNF512B, HGH1, ZKSCAN5, MAGEF1, PRR12, AMIGO1, USP19, PROX1, MTHFR, RNF168, TRIP11, SLC38A4, TRMT1L, IKZF4, AP5Z1, SLC25A14, GRB2, CCDC9B, XPNPEP3, NDOR1, BOD1L1, HAUS4, C19orf25, MTHFSD, TXNDC15, LSM2, UBFD1, ZBTB45, RBSN, NCKIPSD, CABLES2, CBX4, PARS2, DNAJC14, DTX2, FRS3, SLC27A1, LRSAM1, PWWP3B, CNTROB, CLN3, PHKG2, LRRC14B, GLI4, CDIPT, MDN1, TCF20, PLD3, PIK3R1, ZNF48, USP8
Column: aging-12-102653-s004..xlsx-M19-HGNC_gene_symbol; aging-12-102653-s004..xlsx-M19-Corresponding_approved_gene_symbol
Caption: muscle (Figure 1). Lists of all genes comprising each module can be viewed in **Supplementary Table 1**

Genes (290): MRPL49, ASB10, SPATA2, HPS6, RNF169, VAMP2, MIDEAS, GLE1, POLA2, ZSCAN18, NSF, SAP30L, CCDC71, SIX4, SEMA6C, BRD3, SSBP3, NPR2, TAF4, KDM8, ZNF668, RBSN, ARK2C, USP19, MED29, TSC22D4, MTHFR, ZMYM4, AKAP9, SLC38A4, ZBTB3, ZFYVE1, UBTF, EN1, TRIM68, ZNF425, NCKIPSD, MSL1, ACOX1, SFT2D3, MKRN1, FRAT1, ABHD8, DNMT3A, ZNF687, C14orf93, CLN3, QRICH1, PRPF40B, LRRC14B, SLC25A14, MTHFSD, DTX2, BRAP, ARHGEF10L, HAUS4, HOMEZ, HOXA4, CABLES2, CANT1, FBXO38, TIMM29, NAV2, WDR53, PARS2, MEGF8, POLR3A, TBC1D24, NRDE2, TFIP11, ENTREP1, TNK2, METTL13, AP5Z1, DCAF7, CENPO, ATMIN, FHIP1B, PDE11A, IRS1, BOD1L1, ELMO2, GRB2, MLXIPL, GZF1, HOXC8, PHF3, YPEL3, WDR24, NINJ1, SDHAF1, DCAF15, PCIF1, DEPDC5, UPF2, MPPED2, GALT, XPNPEP3, UBFD1, SLC27A1, STON2, CIROZ, CTNS, MINDY1, PIAS4, DCP1B, NAIF1, FZR1, RNF4, SPECC1L, DLG4, ZNF554, NOXA1, HGH1, FRS3, MAMSTR, ZNF71, RAB11FIP1, RNF168, PGAP3, JAG2, PAX6, HOXA7, ZNF772, CEP350, TOR1A, ZKSCAN5, CAVIN4, EIF1AD, GPATCH1, STARD3, LIMD1, TTYH2, TTI2, ATF7, ASXL2, IKZF4, DHDDS, PRR12, BRF1, ZCWPW1, DYRK2, SLC26A6, NAGPA, MAU2, MSRB1, NCSTN, FOXP4, ARHGAP28, LRSAM1, COMMD4, FAAH, ZNF512B, TCF20, MCRS1, AMIGO1, RAB40C, ZNF704, KLHL38, PITX2, XKR8, LEMD2, SLC25A34, RHBDD1, GPR108, DPH1, ANXA9, RANBP3, PIP5K1B, NDOR1, INCENP, TMEM86A, UBN1, BORCS6, TSNARE1, PIP4K2C, DGCR2, KLHL12, TPRA1, ARHGEF18, TRMT2A, LSM2, CCS, ZNF318, PIK3R1, GLI4, TIRAP, AGO1, SRBD1, RNASEH2A, OSBP, PLD3, THAP10, TAOK2, USP8, THAP3, KIF3A, CTCF, BRF2, MDN1, RFXANK, HSD17B1, TNRC18, PHLDB3, RPRD2, PPIL2, TRIM32, ZBTB45, COQ8B, RASA3, COASY, GCC1, TFAP4, REST, C1orf56, KCTD11, FLYWCH2, STRIP1, ASB6, TRIM11, FGD6, WLS, SLC29A1, PHKG2, DNAJC14, TXNDC15, NIT1, FBRS, YPEL2, CNTROB, KDM2B, NUP210, ACP2, ERG28, AKAP8, RPAP1, PSKH1, TAF8, PHF14, ZBTB24, TMEM127, TOGARAM1, CNP, AXIN2, TSLIG3C, ZNF775, CBX4, CCDC9B, ARX, MOCS3, TAB1, CHPT1, POLA1, PWWP3A, RPA2, FOXJ2, TRIP11, PWWP3B, CDIPT, FUCA1, PROX1, KLHL22, PGAP2, USP30, TRMT1L, EIF4EBP3, CCDC97, RUNDC1, RNF25, TMEM121B, C19orf25, GPRC5C, PAF1, PELI3, SNX11, SLC35B2, MADD, ERCC6, ZNF48, PARP10, MAGEF1, CXXC5, ZNF445, DEDD2, USF3, SNX21, LIN37, MACROH2A2, CPSF3, RNPEP
Column: aging-12-102653-s004..xlsx-M19-Associated_HGNC_ID
Caption: muscle (Figure 1). Lists of all genes comprising each module can be viewed in **Supplementary Table 1**

Genes (289): PGAP3, TSNARE1, STRIP1, ZNF512B, TRIM11, MTHFSD, BRF1, ASXL2, PELI3, PRR12, POLA1, ZNF445, ZNF318, DNAJC14, SFT2D3, PHF14, COMMD4, TBC1D24, SNX11, NDOR1, GPRC5C, CXXC5, PITX2, THAP10, RNF168, SLC27A1, ARX, BRAP, ERCC6, ZBTB3, NPR2, AGO1, LRRC14B, TTI2, SLC29A1, POLA2, ARHGAP28, SAP30L, CCDC97, ACOX1, RPRD2, YPEL3, TAB1, MAU2, CTCF, DPH1, ASB10, GPATCH1, SEMA6C, ZKSCAN5, HAUS4, HPS6, UPF2, RAB40C, TCF20, ZBTB24, IRS1, ZNF687, SPATA2, ZFYVE1, FRS3, MKRN1, TNK2, AKAP8, CNP, GRB2, EIF1AD, ZCWPW1, TIMM29, DLG4, TOGARAM1, IKZF4, PWWP3B, THAP3, ARHGEF10L, PLD3, GPR108, CCDC9B, NAIF1, PIK3R1, RPA2, KIF3A, XPNPEP3, ZNF775, YPEL2, DHDDS, GLE1, POLR3A, SSBP3, MED29, ABHD8, MDN1, CCDC71, CHPT1, WLS, C1orf56, PWWP3A, SLC25A14, TRMT1L, JAG2, FLYWCH2, PHKG2, CLN3, REST, ZNF48, STARD3, MLXIPL, TRIM68, TFIP11, CNTROB, NCSTN, EN1, PARP10, MOCS3, CBX4, NAV2, MPPED2, MCRS1, TAOK2, C14orf93, RANBP3, COASY, TPRA1, TRMT2A, ATMIN, FAAH, DCP1B, ZMYM4, MIDEAS, AKAP9, UBTF, TSC22D4, LIN37, DYRK2, WDR53, NSF, RFXANK, NCKIPSD, PIP5K1B, KDM2B, PRPF40B, BRD3, GALT, SLC38A4, CDIPT, PPIL2, ZNF425, COQ8B, AXIN2, FZR1, HOXA7, RBSN, UBFD1, RNF25, ANXA9, XKR8, WDR24, MAGEF1, LEMD2, CANT1, KLHL12, PROX1, MEGF8, FBXO38, NINJ1, CABLES2, TMEM86A, FOXP4, MAMSTR, BORCS6, PAF1, RUNDC1, GZF1, USF3, HOXC8, RASA3, HOXA4, ZNF704, ZSCAN18, LSM2, TNRC18, RNF169, DTX2, NUP210, INCENP, HSD17B1, MADD, MSL1, CPSF3, NRDE2, ZNF71, KDM8, MACROH2A2, FGD6, SLC35B2, ZNF554, GCC1, STON2, USP30, QRICH1, PHLDB3, CIROZ, TFAP4, DCAF15, TRIM32, FBRS, PARS2, UBN1, PHF3, SRBD1, ARHGEF18, TAF8, AMIGO1, CEP350, SLC26A6, PAX6, TMEM121B, SPECC1L, ELMO2, FUCA1, NIT1, RNASEH2A, MTHFR, CAVIN4, TRIP11, MSRB1, HGH1, DEPDC5, ATF7, PDE11A, USP8, SDHAF1, MRPL49, BOD1L1, TTYH2, SIX4, ACP2, RNF4, RNPEP, TXNDC15, LIMD1, BRF2, ZBTB45, SLC25A34, VAMP2, MINDY1, TAF4, GLI4, ENTREP1, NOXA1, LRSAM1, SNX21, PIAS4, CTNS, ZNF668, AP5Z1, OSBP, PIP4K2C, ERG28, ZNF772, NAGPA, FOXJ2, FHIP1B, KLHL38, DNMT3A, TIRAP, C19orf25, DCAF7, PSKH1, FRAT1, USP19, DGCR2, TMEM127, PCIF1, EIF4EBP3, DEDD2, RAB11FIP1, CCS, PGAP2, TSLIG3C, RPAP1, ASB6, CENPO, KCTD11, RHBDD1, KLHL22, METTL13, ARK2C, TOR1A
Column: aging-12-102653-s004..xlsx-M19-Associated_Ensembl_ID
Caption: muscle (Figure 1). Lists of all genes comprising each module can be viewed in **Supplementary Table 1**

Paper: PMC6977671 (part 4 of 10)
